Source: Rummagene, which extracts columns of genes from supplementary tables. Genes are given as human symbols even where the study used another organism, and not in the table's order.

Genes (8): PPARGC1B EXOC6B GSG1L EVL GAS6 NEK6 CLPB ITGAL
Column: KEPI_18_2199374.nxml--Nearest_gene_s
Caption: (Figure 2). The top 10 significant DMRs and their closest genes are shown in **Table 1**  Top 10 cfDNA DNA DMRs associated with obesity presented with genomic coordinates, false discovery rates (FDR), their nearest gene(s) according to their genomic coordinates and top disorder associated with the human gene analogue (obtained from MalaCards). MSP-PCR column indicates DMRs selected for bisulphite conversion and MSP-PCR validationENSSSCG00000028777 (human: MYLK4)GAS6CLPBEXOC6BPPARGC1BEVLTUB, RIC3ITGALGSG1LNEK6

Paper: PMC10088973
